Paper: PMC10277584
Gene lists read by software from the paper's tables and supplementary files (Rummagene). Names were converted to human gene symbols, whatever the organism studied; row order is not kept.

Column: main.pdf-2-Gene
Genes (10): COL4A2, COL4A5, COL4A4, COL3A1, COL4A3, COL4A6, COL2A1, COL1A2, COL4A1, COL1A1

Column: mmc1.docx-2-Gene_Symbol
Caption: Multimedia component 1
Genes (11): COL4A3, COL4A1, COL4A4, COL3A1, COL4A2, COL1A2, CERT1, COL4A5, COL1A1, COL2A1, COL4A6
